Paper: PMC2662614
Gene lists read by software from the paper's tables and supplementary files (Rummagene). Names were converted to human gene symbols, whatever the organism studied; row order is not kept.

Column: v1.xml-Table_1-Cytokine
Genes (8): CCL2, IL10, IL17A, IL18, IL2, IL4, IL5, IL6
